Source: Rummagene, which extracts columns of genes from supplementary tables. Genes are given as human symbols even where the study used another organism, and not in the table's order.

Genes (5): ATP5PF F2 F7 F5 F3
Column: 41598_2025_Article_93162.nxml-Table_2-ID

Genes (5): F8 F9 F10 F12 F11
Column: 41598_2025_Article_93162.nxml-Table_3-ID

Genes (10): F12 F11 F2 F9 ATP5PF F10 F5 F7 F3 F8
Column: 41598_2025_Article_93162.nxml-Table_5-Fun_no

Paper: PMC11909176
